Source: Rummagene, which extracts columns of genes from supplementary tables. Genes are given as human symbols even where the study used another organism, and not in the table's order.

Genes (18): PTEN, FGFR2, RB1, FOXP1, NCOR1, ERBB2, PTRH2, CTCF, HRAS, BRCA2, FOXA1, CDH1, FGFR1, TP53, RUNX1, GATA3, CBFB, NF1
Column: 41467_2025_65838_MOESM1_ESM.pdf-63-BRCA1

Genes (12): GATA3, MAP2K4, HES3, NCOR1, HES2, MTOR, POLD1, FGFR1, PIK3R1, FOXA1, HRAS, MYC
Column: 41467_2025_65838_MOESM1_ESM.pdf-81-ASC_CCNE2

Genes (5): FGF3, BRCA2, FOXP1, RB1, FGFR1
Column: 41467_2025_65838_MOESM1_ESM.pdf-103-Unnamed_0

Genes (86): CDH1, MUC1, EGFR, USP6, NTRK3, MLLT10, PTEN, NACA, PHOX2B, NPM1, AKAP9, ERCC2, POU5F1, TSHR, NCOA2, FGFR2, FHIT, MYB, H3-3A, MYC, PIK3CA, CCND1, ERBB2, RB1, PRKAR1A, FANCC, MPL, PICALM, PTPN11, FUS, TMPRSS2, IKZF1, FAM20A, CBL, SS18L1, FANCA, RET, MAML2, SPEN, ARID1A, IDH1, NFKB2, TBX3, CDK12, DAXX, MLLT6, LRIG3, DICER1, ALK, NCOA1, TPR, EPS15, TCF7L2, MET, BRD4, LPP, TP53, ASPSCR1, NCOA4, XPO1, NTRK1, AFDN, PER1, THRAP3, ESR1, TSC2, TCF12, LIFR, BRAF, FANCG, TBL1XR1, HIP1, LCP1, PAX3, FOXA1, RAP1GDS1, ARNT, JAK2, NRAS, PRDM16, SET, GPC3, DDX10, KRAS, CDH11, ERG
Column: 41467_2025_65838_MOESM26_ESM.xlsx-SD22b_mutationalData-Hugo_Symbol

Paper: PMC12672586
